Paper: PMC10542816
Source: Rummagene, which extracts columns of genes from supplementary tables. Genes are given as human symbols even where the study used another organism, and not in the table's order.

Column: 41467_2023_41683_MOESM6_ESM.csv--protein
Caption: genes. Different cell types were designated manually by referring to known markers (Supplementary Data **S4**)  Supplementary Data 4
Genes (251): ABI3, ALDOC, ANXA2, APLP2, APOC1, APOE, AQP3, ARID5B, ARPC1B, BCL11A, C12orf75, C1QA, C1QB, C1QC, CAVIN2, CCDC50, CCL3, CCL4, CCL5, CCR7, CD14, CD160, CD19, CD1C, CD1E, CD24, CD27, CD274, CD3D, CD4, CD40LG, CD52, CD5L, CD68, CD69, CD72, CD74, CD81, CD83, CD8A, CD8B, CDC20, CHI3L2, CKS2, CLEC4E, CLEC9A, CLU, CMC1, COCH, CORO1B, CPNE5, CR2, CRIP1, CSF1R, CSF2, CTLA4, CX3CR1, CXCR3, CXCR4, CXCR5, CXCR6, DNASE1L3, DPEP1, DUS2, DUSP2, DUT, EGR2, EGR3, EIF1, EIF4EBP1, FABP4, FABP5, FANK1, FCER1A, FCER1G, FCER2, FCGR3A, FCRL3, FCRL5, FGFBP2, FGR, FOLR2, FOLR3, FOXP3, FTL, FXYD5, GBP2, GNG11, GNLY, GPR183, GSTP1, GZMB, GZMK, H4C3, HCK, HERPUD1, HES4, HLA-DPA1, HLA-DPB1, HLA-DQA1, HLA-DQB1, HLA-DRB1, HMGB2, HMOX1, HOPX, HSPA5, HSPB1, ICA1, IER2, IFI44, IFI44L, IFI6, IFIT1, IFIT3, IFNG, IGLL1, IGLL5, IL18RAP, IL1R1, IL22, IL2RA, IL2RB, IL4I1, IL4R, IL7R, IRF7, IRF8, ISG15, ISG20, ITGA1, ITGA2B, ITGAD, ITGAX, ITGB1, ITM2C, JAML, JCHAIN, KIT, KLK1, KLRB1, KLRC1, KLRD1, KLRF1, KLRG1, KPNA2, LEF1, LGALS1, LGALS2, LGMN, LILRA4, LST1, LTB, LYZ, MACROD2, MAF, MAL, MARCO, MKI67, MNDA, MRC1, MS4A7, MT1E, MT1G, MT1X, MTHFD2, MX1, MYC, MYL9, NCAM1, NCR1, NCR3, NFKBIA, NFKBID, NKG7, NOSIP, NR4A1, NRGN, NUPR1, OTUD5, PCLAF, PCNA, PF4, PLBD1, PLPP5, PPA1, PPBP, PRF1, PSAT1, PTGDS, PTPN1, PTPRC, PTTG1, RCAN3, RETN, RGS10, RHOC, RNASE2, RORC, RRM2, RTKN2, S100A10, S100A12, S100A8, S100A9, SAMD9L, SDC1, SELENOP, SELL, SLC1A5, SLC3A2, SLC40A1, SLC4A10, SMIM14, SOCS3, SPARC, SPIB, SPINK2, SPON2, SSPN, SSR4, STAC3, STMN1, TCF4, TCF7, TCL1A, THY1, TIMP1, TNF, TNFRSF18, TNFRSF4, TNFSF13B, TOP2A, TREM2, TSC22D3, TSHZ2, TUBA1B, TUBB, TUBB1, TUBB4B, TXNIP, TYMS, TYROBP, UBE2C, UBE2S, VCAN, VIM, WARS1, XCL1, XCL2, ZBTB32, ZNF683
